Paper: PMC9983269
Gene lists read by software from the paper's tables and supplementary files (Rummagene). Names were converted to human gene symbols, whatever the organism studied; row order is not kept.

Column: 13073_2023_1163_MOESM2_ESM.docx-4-Nearby_gene_s
Caption: collected from a previously published study [16]. Demographic characteristics were demonstrated in Additional file **2**  Additional file 2: Additional tables from the results of early-onset colorectal cancer genetic susceptibility analysis. Table S1. Demographic characteristics of cases with early-onset CRC and controls in the GECCO cohort of this study. Table S2. Demographic characteristics of cases with early-onset CRC (under 40 years old) and matching controls in the GECCO cohort of this study. Table S3. Demographic characteristics of cases with early-onset CRC and controls in the UK Biobank cohort of this study. Table S4. Demographic characteristics of cases with early-onset CRC (under 40 years old) and controls in the UK Biobank cohort of this study. Table S5. The previous CRC GWAS loci were calculated in the PRS model. Table S6. Probes or primers sequence used in the study. Table S7. 211 Newly identified variants associated with early-onset CRC risk in the GECCO cohort. Table S8. 84 newly identified variants associated with EOCRC risk (under 40 years old) in the GECCO cohort. Table S9. Results for 16 identified variants associated with EOCRC risk (under 40 years old) in the GECCO cohort (LD r2 < 0.6). Table S10. The variants associated with early-onset CRC risk in both two age cut-off groups in the GECCO cohort. Table S11. 88 mapped genes of 211 EOCRC specific risk loci. Table S12. Risk estimates for early-onset CRC associated with different PRS scores in the GECCO cohort. Table S13. Risk estimates for early-onset CRC associated with different PRS scores in the UKB cohort. Table S14. Risk estimates for early-onset CRC associated with different PRS scores with adjustment of sociodemographic factors in the UKB cohort. Table S15. The potential functional annotations of the 49 candidate variants
Genes (39): PREX1, CRTC3, TANC1, SF3A3, NXN, GNAS, TTC22, SH2B3, NOTCH4, TFEB, ATXN2, SCG5, STARD13, BOC, WBP1L, SLCO2A1, FASTKD4, FGFR2, LRRC34, LAMA5, LPAR1, BMP2, ATF1, VTI1A, RHPN2, CABLES2, CDH1, PLEKHG6, LRP1, LAMC1, TNS3, TMEM91, TOX2, MYRF, BMP5, L1TD1, HSPA12A, ETV6, RAD51B

Column: 13073_2023_1163_MOESM2_ESM.docx-10-Gene_Symbol
Genes (54): RIMBP2, TIGD5, ODC1, ATP11A, H4C13, H2AC16, H2BC14, ZDHHC7, ST6GALNAC5, ZKSCAN8, RGS5, H2AC15, PARP9, H3C11, H2BC17, MROH6, CRYL1, NAPRT, GPAT4, PLA2G4E, ZC3H3, CRISPLD2, ZNF165, GFUS, NKX6-3, H3C12, PYCR3, H2BC13, PIGK, GSDMD, OR2B2, PTPRD, EEF1D, MKLN1, EHD4, H4C11, UNC13C, CAPN1, H1-5, POLA2, H2AC14, ZSCAN16, TCERG1L, H2AC13, H2BC15, OR2B6, PLXNA4, DTX3L, H4C12, H2AC17, H3C10, PARP15, ZSCAN9, ZKSCAN4

Column: 13073_2023_1163_MOESM2_ESM.docx-14-Nearby_genes
Genes (20): ATP11A, H2BC15, CRISPLD2, POLA2, PLXNA4, UNC13C, MKLN1, ZC3H3, H4C11, RIMBP2, ST6GALNAC5, GPAT4, EHD4, TCERG1L, ODC1, RGS5, CRYL1, PARP9, ZKSCAN8, PTPRD
